Gene lists read by software from the paper's tables and supplementary files (Rummagene). Names were converted to human gene symbols, whatever the organism studied; row order is not kept.

Genes (18): AIMP2 APOA5 BUD13 C9 CCDC157 CCSER1 CDH4 COL23A1 CTDSPL DGLUCY KIAA1217 KMT2A OR5L1 PFKFB3 SLC38A8 SORBS2 SUN1 ZPR1
Column: Table_3.XLSX-GenotypePhewasResults_Feb42021-Unnamed_2
Caption: (2016, 2019). The raw p-value and power of the Fisher test are included in **Supplementary Table 3**  Click here for additional data file

Genes (15): APOA4 APOA5 APOC3 BAZ1B BUD13 EIF2B4 FNDC4 GCKR IFT172 LPL MLXIPL NRBP1 PPM1G SIK3 ZPR1
Column: Table_6.xlsx-PS_genes_annotated_TRIGS_feb520-Table_S6_Published_Associations_of_Significant_Gene_Collapse_Hits
Caption: al., 2015; Lu et al., 2016; Obata et al., 2016; Sakamoto et al., 2018 (**Supplementary Table 6**)  Click here for additional data file

Genes (16): APOA4 APOA5 APOC3 BAZ1B BUD13 CSRNP2 EIF2B4 FNDC4 GCKR IFT172 LPL MLXIPL NRBP1 PPM1G SIK3 ZPR1
Column: fgene-12-639418.nxml--Gene_Id
Caption: associations at a significance level of α = 2.0 × 10–6 (Figure 2 and **Table 2**)  Significant gene-based associationsZPR1APOA5BUD13GCKRAPOC3LPLNRBP1CSRNP2APOA4IFT172BAZ1BSIK3MLXIPLFNDC4PPM1GEIF2B4

Genes (99): ADCY1 AGK AIMP2 AK9 APOA1 APOA5 APOC1 APOC3 APOE ASS1 ATAT1 ATE1 BDKRB2 BUD13 C6orf136 C9 CAMKK2 CASP1 CASP5 CCDC121 CCDC157 CCNJL CCSER1 CD93 CDH4 CLSTN1 COL23A1 CSRNP2 CTDSPL DGLUCY DHX16 DPP6 EIF2B4 FAM184A FFAR1 GCKR GLS GNAT1 GPN1 GTF3C2 HS3ST2 HSPBAP1 KIAA1217 KIF26B KLHL1 KMT2A LETMD1 LPL LRRC8C LVRN MACROD2 MLXIPL MMRN1 MN1 MSRA MTMR7 MYCBP2 NEDD9 NPAS3 NRBP1 OR52I2 OR5L1 P2RX4 PCSK2 PCSK7 PFKFB3 PIP5K1B PLVAP PPM1G PRDM1 PRKCD RAB3GAP2 RASGRP3 RILPL1 SEL1L2 SEMA3F SIK3 SLC38A8 SMCO4 SNRNP35 SORBS2 SPATA31H1 SPINK9 SRD5A2 STARD3NL STX16 SUN1 TAFA5 TAGLN TARBP1 TBC1D22B TENM3 TEX36 XDH ZAP70 ZBTB16 ZDHHC2 ZNF512 ZPR1
Column: Table_1.XLSX-UxTzhSpm2hOSkBVh-Unnamed_5
Caption: 2019. Functional characterization of variants was performed by Ensembl Variant Effect Predictor v.101 (VEP) (**Supplementary Table 1**)  Click here for additional data file

Genes (74): ADCY1 AGK AIMP2 AK9 APOA5 APOC1 APOC3 ASS1 ATE1 BDKRB2 BUD13 C6orf136 C9 CAMKK2 CASP5 CCDC157 CCNJL CCSER1 CD93 CDH4 CLSTN1 COL23A1 CSRNP2 CTDSPL DGLUCY DPP6 FAM184A FFAR1 GCKR GLS GPN1 GTF3C2 HS3ST2 HSPBAP1 KIAA1217 KIF26B KLHL1 KMT2A LPL LRRC8C LVRN MACROD2 MLXIPL MMRN1 MN1 MSRA MYCBP2 NEDD9 NPAS3 NRBP1 OR5L1 PFKFB3 PIP5K1B PLVAP RAB3GAP2 RASGRP3 SEMA3F SIK3 SLC38A8 SMCO4 SORBS2 SPATA31H1 SRD5A2 STARD3NL SUN1 TARBP1 TBC1D22B TENM3 TEX36 ZAP70 ZBTB16 ZDHHC2 ZNF512 ZPR1
Column: Table_5.xlsx-Trig_SigSNP_InfoAnn_feb32021-Unnamed_7
Caption: 8.75 × 10–9 associated with triglyceride levels in the HNPT_EU (Supplementary Figure 1 and **Supplementary Table 5**)  Click here for additional data file

Genes (96): ADCY1 AGK AIMP2 AK9 APOA1 APOA5 APOC1 APOC3 ASS1 ATE1 ATG5 BBS5 BDKRB2 BUD13 C6orf136 C9 CAMKK2 CASP5 CCDC157 CCNJL CCSER1 CDH4 CLSTN1 COL23A1 CSRNP2 CTDSPL DGLUCY DIAPH3 DPP6 FAM184A FBXO47 FFAR1 FHDC1 FOXO1 GCKR GLS GNA13 GPN1 GRIK3 GTF3C2 HS3ST2 HSPBAP1 KIAA1217 KIF26B KLHL1 KMT2A LPL LRRC8C MACROD2 MLXIPL MMRN1 MN1 MSRA MTMR7 MYCBP2 NEDD9 NPAS3 NRBP1 OR52I1 OR5L1 PCSK2 PCSK7 PFKFB3 PIP5K1B PLVAP PRKCD PTGFR RAB3GAP2 RASGRP3 RILPL1 SEMA3F SIK3 SLC38A8 SLC8A1 SMCO4 SORBS2 SPATA31H1 SPINK9 SPTSSB SRD5A2 STARD3NL STK25 SUN1 TAFA5 TARBP1 TBC1D22B TEX36 TMX1 TRIM9 TRMT11 TRPC6 ZAP70 ZBTB16 ZDHHC2 ZNF512 ZPR1
Column: Table_5.xlsx-Trig_SigSNP_InfoAnn_feb32021-Unnamed_8
Caption: 8.75 × 10–9 associated with triglyceride levels in the HNPT_EU (Supplementary Figure 1 and **Supplementary Table 5**)  Click here for additional data file

Paper: PMC7982958
